Paper: PMC11486389
Gene lists read by software from the paper's tables and supplementary files (Rummagene). Names were converted to human gene symbols, whatever the organism studied; row order is not kept.

Column: pone.0311801.s004.xlsx-Sheet1-Table_S2_Information_on_differentially_expressed_genes_in_clusterA_and_clusterB
Genes (200): ADAM12, ADAMTS12, ADAMTS14, ADAMTS2, ADAMTSL4, AEBP1, ANPEP, ANTXR1, ARL9, ARSI, BAALC, BGN, BMP1, C1orf105, CACNA2D1, CADM3, CALCRL, CCN2, CCN3, CCN5, CD209, CD248, CDH11, CHSY3, CILP2, CLEC11A, CLIC6, COL10A1, COL11A1, COL12A1, COL14A1, COL16A1, COL18A1, COL1A1, COL1A2, COL3A1, COL5A1, COL5A2, COL5A3, COL6A1, COL6A2, COL6A3, COL7A1, COMP, COPZ2, CPA3, CPNE7, CPXM1, CREB3L1, CTSK, CX3CR1, CYP26B1, CYS1, DACT1, DCN, DIO2, DKK1, DKK3, DPP4, ECM1, EDIL3, EDNRA, EFEMP1, EFEMP2, EGLN3, EMILIN1, EVA1A, F13A1, F3, FAM184A, FAM20C, FAP, FBN1, FGF1, FLNC, FN1, GALNT15, GASK1A, GASK1B, GFRA3, GJB2, GLIS2, GLT8D2, GPC1, GPC6, GPR68, GRB14, GREM1, GRP, HAS2, HEYL, HSPG2, HTRA1, HTRA3, IGFBP5, IGFL1, IGFL3, IGSF21, INHBA, IRAG1, ISM1, ITGA11, ITGA3, ITGB5, ITGBL1, JPH2, KRT14, LAMB3, LAMC2, LARGE2, LAYN, LMOD1, LOXL1, LOXL2, LRP1, LRRC15, LTBP2, LUM, MATN3, MFAP5, MMP11, MMP13, MMP14, MMP2, MMP28, MRC2, MSX1, MT-ATP6, MT-ND1, MT-ND3, MXRA8, MYB, NID2, NT5E, NTM, OGN, OLFML2A, OLFML2B, P4HA3, PCOLCE, PDGFA, PDGFB, PDGFRA, PDGFRB, PDLIM4, PDZD2, PHLDA1, PLA2R1, PLAU, PLN, PLPP4, PLXDC1, PODN, PODNL1, POSTN, PPEF1, PPFIBP1, PYDC1, RARRES2, RUNX2, SCARF2, SCUBE2, SEMA5A, SERPINE1, SFRP2, SFRP4, SHISAL1, SMKR1, SMOC2, SNAI2, SORCS2, SPARC, SPOCK1, SPON1, SPON2, SRPX, SRPX2, SSC5D, SULF1, SVEP1, SYNDIG1, TBX15, TBX18, TBX2, TGFB1I1, TGFB3, TGFBI, TGFBR2, THY1, TIMP3, TLCD1, TNC, TNS4, TSHZ3, UGT8, VCAN, VGLL3, VSTM4, WDR86, XYLT1
